Paper: PMC4366259
Source: Rummagene, which extracts columns of genes from supplementary tables. Genes are given as human symbols even where the study used another organism, and not in the table's order.

Column: pone.0118862.s001.docx-2-Haplotypes
Caption: for each SNP were designed by Nanjing Steed BioTechnologies Co., Ltd (Table A in **S1 File**)  Contains the following files. Table A. Information of primers and probes. Table B. IL-6, STAT3 and HSPA1L Polymorphisms in Patients with and without ATDH (unmatched case-control study). Table C. ORs and 95% CIs for ATDH in relation to IL-6 and STAT3 haplotypes (unmatched case-control study). Table D. Power calculation results.(DOCX)  Click here for additional data file
Genes (6): DOCK11 GGCT GGT1 GLS GLYAT SERPINA1
